Paper: PMC1557674 (part 1 of 4)
Gene lists read by software from the paper's tables and supplementary files (Rummagene). Names were converted to human gene symbols, whatever the organism studied; row order is not kept.

Column: 1471-2105-7-290-S2.xls-Blad1-Supplementary_Table_2_Genes_assinged_to_the_respective_ICA_componenets_C_in_the_serum_response_data_set
Caption: 86 and 48% of the genes were present in more than one component (See **Additional file 2**)  Additional File 2An excel file with all genes in each ICA component obtained for the time series data  Click here for file
Genes (7): ITSN1, KCNMB4, MIS18BP1, PCDHA6, RAPGEF6, SCN1A, SHANK2

Column: 1471-2105-7-290-S2.xls-Blad1-Unnamed_1
Genes (15): ARRDC3, C2, CBLB, CCNF, LY9, MIS18BP1, MYO9B, NELL2, PCDHA6, PIDD1, PIM1, RUNX2, STS, XCL1, ZSWIM1

Column: 1471-2105-7-290-S2.xls-Blad1-Unnamed_2
Genes (15): C3, CDCA2, EGR1, GNGT1, ID2, IL6, ITGA2, ITPRIP, KCNMB4, NR4A1, PARP14, PPIF, SLC19A2, SLC35F3, USP15

Column: 1471-2105-7-290-S2.xls-Blad1-Unnamed_3
Genes (26): ALDH1A1, ARID3B, BPTF, BRDT, C4A, C4BPB, CCL2, CD53, COLEC12, CXCL1, ELN, FABP3, H2AZ2, HS3ST4, ITSN1, KIF1B, MAL2, MAN2A2, MRPS15, MTA3, SECISBP2, SLC16A6, STS, TGM2, TUT4, ZFAND4

Column: 1471-2105-7-290-S2.xls-Blad1-Unnamed_4
Genes (18): ALDH1A1, BRDT, C5, CDH11, CEP76, ENPP1, FAR1, GARIN1B, ITPRIP, MAL2, MIS18BP1, POU2AF1, RASSF4, SECISBP2, SLC16A6, SLC38A2, XCL1, ZSWIM1

Column: 1471-2105-7-290-S2.xls-Blad1-Unnamed_5
Genes (17): ADGRG6, ANGPTL4, AREG, ARID5B, BRDT, C6, CLDN1, COMP, DSCC1, GINS2, HK1, KIF1B, LAIR2, LAMB1, LIM2, RALBP1, SCN1A

Column: 1471-2105-7-290-S2.xls-Blad1-Unnamed_6
Genes (21): BMP2, C7, CLC, CPB2, DCT, EGR1, FOS, ID3, IER2, JUNB, KIT, LIM2, NR4A1, POU2AF1, PPIF, PSMD11, RGS4, SPAG5, USP15, ZFP36, ZSWIM1

Column: 1471-2105-7-290-S2.xls-Blad1-Unnamed_7
Genes (17): ADAMTS1, AREG, B4GALT1, COLEC12, FABP3, GFPT2, H2AZ2, HMGCS1, IL33, KCNN2, LIM2, MMP16, PDCD4, PIM1, RFC3, STC1, TM4SF1

Column: 1471-2105-7-290-S2.xls-Blad1-Unnamed_8
Genes (11): ANGPTL4, BDKRB1, C9, GPLD1, HAS2, HBEGF, KCNK3, PTGS2, RGS4, SPRY2, TXNIP

Column: 1471-2105-7-290-S2.xls-Blad1-Unnamed_9
Genes (24): B4GALT1, BARD1, C12orf57, CLC, CORO2B, CXCL1, EXO1, H2AZ2, ID2, ITSN1, MAN2A2, MECP2, NAV3, NELL2, NR1D2, NUP58, PIDD1, PTGS2, SCN1A, SECISBP2, SHROOM3, TCF7L2, TLE3, TUFT1

Column: 1471-2105-7-290-S2.xls-Blad1-Unnamed_11
Genes (71): ANLN, ATAD2, AURKB, BARD1, BEX1, BUB1, CCNA2, CCNB2, CCNF, CDC6, CDCA2, CDCA3, CDCA5, CDCA8, CDKN3, CENPA, CENPF, CENPU, CIITA, CIP2A, CKAP2, CPAP, DEPDC1, DLGAP5, ELN, EXO1, EXOSC9, FABP3, FOXM1, GAS2L3, GTSE1, HMMR, KIF11, KIF20B, KIF23, LMNB1, MCM5, MELK, MND1, MYBL1, NEK2, NUF2, NUSAP1, PBK, PCLAF, PLK1, POLQ, PSRC1, PTTG1, RFC3, RNASEH2A, RRM2, SACK1D, SCD, SERPINB7, SGO2, SPAG5, STMN1, SUPT20H, TACC3, TCF19, THAP10, TK1, TOP2A, TPX2, TRIP13, TSN, TTK, UBE2C, ZC3HC1, ZNF367

Column: 1471-2105-7-290-S2.xls-Blad1-Unnamed_12
Genes (19): ALDH1A1, ALG13, AREG, COMP, CPAP, DGKI, DIO2, ENPP1, FADS2, HMGCR, IGFBP3, OPCML, SCD, SLC16A6, TPX2, TSPAN2, TUBE1, YPEL2, ZNF367

Column: 1471-2105-7-290-S2.xls-Blad1-Unnamed_13
Genes (54): ANGPTL4, AREG, ARID3B, ATP13A3, BHLHE40, C4BPB, CCN2, CDH11, CIITA, CPB2, CSF2, CSRNP1, DCT, DIO2, DUSP5, DUSP6, EGR1, EGR2, EGR3, ELOA, GADD45B, GARIN1B, GATA2, GPLD1, HAS2, HMGA2, ID3, ID4, IER2, ITPRIP, JUNB, KIF1B, KLF10, LRRC14, MAN2A2, MIDEAS, NFKBIZ, NR4A1, OLA1, PITX2, PLAC8, POU2AF1, RALBP1, SERTAD1, SLC16A6, SLC19A2, SMAD7, SNAI1, SOCS3, TNFAIP3, TUT4, VGLL4, ZFAND4, ZNF564

Column: 1471-2105-7-290-S2.xls-Blad1-Unnamed_14
Genes (5): IL13RA2, IL33, MTSS1, SERPINB2, TFPI2

Column: 1471-2105-7-290-S1.xls-Blad1-Supplementary_Table_1_Genes_assinged_to_the_respective_ICA_componenets_C_in_the_AML_data_set
Caption: from 8 to 351, with the majority of components having 30–100 gene members (See **Additional file 1**)  Additional File 1An excel file with all genes in each ICA component obtained for the AML data  Click here for file
Genes (38): ADGRG6, ALDH1A1, ARSD, AZGP1, BEX1, CAVIN2, CFHR1, CSF1, DDX3Y, DOK2, EFEMP2, EIF1AY, FCN1, GABRB3, GNG12, IGSF9, LARGE1, MAPK8IP1, MYRF, NKD2, NPTX2, PER3, PPBP, PRTN3, PTPN14, PTPRH, RCAN1, RND3, RPS4Y1, SCHIP1, SERPINB2, SERPINF1, SERPING1, SH2D1A, SLC2A5, STARD4, TPSB2, TRH

Column: 1471-2105-7-290-S1.xls-Blad1-Unnamed_1
Genes (60): ADGRA2, AMH, ARHGAP18, BARX1, C1QA, C2, CXCL12, CXCL3, CYRIA, DAPK1, DHCR24, DYNLT3, EIF2B2, EML1, FBXL2, FCER2, FERMT2, GLCE, GUCY1A1, HOXB2, ID4, IGF2BP1, IGLL1, INPP4B, IRF8, JCHAIN, LDLR, LILRB4, LTF, MDFI, MICALL2, MINPP1, MMP9, MYO10, NBL1, NCF1, NRIP3, PCDH1, PHC2, PIEZO2, PKIB, PPFIA3, PSMF1, PTP4A3, SCN2A, SDCBP, SELL, SLC15A2, SNCA, SOCS3, SOS1, SQLE, STARD4, STOM, TMPRSS2, TNFSF10, TPSB2, TRPM2, VAMP5, VCAM1

Column: 1471-2105-7-290-S1.xls-Blad1-Unnamed_2
Genes (102): ABCF1, ADAMTS1, ADGRA2, AIF1L, ALAS1, ANXA3, AREG, ARHGAP5, BASP1, BDKRB2, BEX1, BEX2, BPI, C3, CA1, CAPN3, CAVIN1, CD52, CDCA2, CEACAM1, CGN, CLC, CORO2A, CST7, CSTA, CUZD1, CYP4V2, CYSTM1, DEFA1, DEFA4, DLX2, EMB, EPDR1, ETV5, FAM107B, FAM241B, FCN1, FOXC1, GRN, HBZ, HK3, HNF1B, HNF4A, HOXB2, HP, IER3, INHBA, IRAK1BP1, KCNC1, LCN2, LTF, LYZ, ME1, MFAP2, MGLL, MKI67, MMP9, MNDA, MYO7B, NCAM1, NDFIP2, NFIX, NHLH2, NLGN2, NR6A1, NRIP1, PDZD8, PGBD2, PRKCZ, PRTN3, PSG1, RAD23A, RER1, RGS20, RNASE2, ROPN1L, S100A12, S100A8, S100A9, S100P, S1PR3, SCD, SEPTIN5, SH2D1A, SIPA1L2, SLC12A7, SLPI, SPRR1A, STAT4, STK32B, TACSTD2, TARP, TC2N, TM4SF1, TMEM259, TNFAIP6, TNFAIP8, TRERF1, TRIP6, UGCG, VANGL1, ZNF451

Column: 1471-2105-7-290-S1.xls-Blad1-Unnamed_3
Genes (54): ADM, AHSA1, ALAS1, ALKBH1, AREG, ARRDC3, BAG3, C3AR1, C4A, CACYBP, CENPQ, CFD, CFHR1, CKS2, CXCL1, CXCL3, CYB5R2, CYP4V2, DNAJB1, ELAVL2, FBXL14, FKBP4, GLS, HBG1, HCAR2, HILPDA, HMGCS1, HMOX1, HSPA1L, HSPA8, HSPD1, IER5, INHBA, JUN, MAGI1, MAPK8IP1, MRPL18, MRPS6, NAALAD2, NBL1, PLEKHA5, PLIN2, PPM1H, PRG2, RHOB, ROBO3, S100A12, SERPINH1, SLC41A1, SNAI1, SNRNP70, SRD5A1, THBS1, WHRN

Column: 1471-2105-7-290-S1.xls-Blad1-Unnamed_4
Genes (92): ABCA5, ABHD12, ADSS1, ALOX5, ALOX5AP, ANPEP, ARL4D, ARSF, ATP11B, ATXN1, C5, CACNA2D4, CD36, CDH2, CDIP1, CDKN1C, CGREF1, CLC, CLMN, CSF1, CSF1R, CST7, CTDSPL, CTSF, CTSH, CTSL, CTSW, DLK1, EFEMP2, ELOVL2, EVI2A, GABRB3, GABRE, GATA2, GATA3, GDAP1, GPC4, GRTP1, H4C8, HBA2, HCAR2, IGSF9, IL13RA2, IRS1, KIT, LGALS3BP, LHFPL2, LILRB4, LOXL1, LPAR6, LY86, MGMT, MGST1, MRC2, MST1, NHERF2, NPR3, NPTX2, NRGN, NT5M, PDPN, PLGLB1, PML, PRAP1, PRG2, RAB32, RAB7B, RAG1, RBPMS2, RXRA, SERPINF1, SERPING1, SH2D1A, SHTN1, SLC2A4RG, SLC40A1, SNRPN, SPINT1, STK32B, STXBP6, SUPT3H, TACSTD2, TCIRG1, TM7SF3, TNFRSF17, TPST2, TRH, TSPOAP1, ULBP2, WNT5B, XK, ZNF521

Column: 1471-2105-7-290-S1.xls-Blad1-Unnamed_5
Genes (124): ABCB1, ACTA2, AGFG1, AHR, ASB1, ASIC1, BEX3, BST2, C6, CA2, CAST, CD200, CD36, CD4, CD52, CD74, CDH3, CDKN1A, CHST12, CLEC2B, CMTM4, COL8A1, COL9A2, CPVL, CSF2RB, CXCL16, CYTIP, DAPK1, DAPP1, DEPTOR, DIDO1, EIF4E3, EML1, ENTPD1, EPB41L2, EPHB3, EPSTI1, ESR1, FABP7, FAM171A1, FAM241B, FBLN2, FGL2, FOXC1, GABBR1, GCC2, GNG11, GOLM1, GOPC, GPA33, GPC4, GRK3, GSN, HLA-DMA, HLA-DPA1, HLA-DPB1, HLA-DQA1, HLA-DQA2, HLA-DQB1, HLA-DQB2, HLA-DRB1, HLA-DRB5, HMOX1, HOMER2, HPS1, HTRA3, IER5, IFI30, IL16, IL1B, IL2RG, INHBA, ITGAL, KCTD12, KIAA0930, KYNU, LAMB2, LGALS2, LGALS3BP, LIN7A, LPAR6, LTBP1, LY86, MAP4K4, MATK, ME3, MEOX1, MLF1, MNDA, MT1X, NKX3-1, NPR3, ORM2, PKIB, PKM, PLGLB1, PRC1, PRICKLE1, PTPRN2, RAB31, RAB3IP, RAB5IF, RGS10, ROBO3, S100P, SEMA4A, SERINC5, SHISA4, SLC22A15, SLC26A2, SLC38A1, SOX4, SPINT2, SPRY2, SYNJ2, TARP, TENM4, THBD, TPST1, TRH, TRIB2, USP20, VANGL1, VAV2

Column: 1471-2105-7-290-S1.xls-Blad1-Unnamed_6
Genes (101): ABLIM1, ADA2, ADGRA2, ALOX5, ALOX5AP, APOC2, AQP3, ARHGAP32, ARHGAP42, ATP6V0A1, BAALC, BCAR3, BMPR1A, C1QA, C1orf21, C3AR1, C7, CCL28, CD200, CD34, CD52, CD69, CEBPA, CFHR1, CLEC2B, CLIP3, COBLL1, COL12A1, COL4A5, CPVL, CPXM1, CRABP2, CTDSPL, DENND4B, DUSP6, DYRK3, ERG, F2RL1, FAM171A1, FHL1, FOXO1, GNAI1, GPA33, GPRASP1, GUCY1A1, GYPC, HNMT, HOMER2, HSPA4L, IGF1R, IGF2R, IL12A, IRX3, IRX5, JAG1, KIT, LAPTM4B, LCN2, LIN7A, LRP6, MAN1A1, ME3, MMP9, NBL1, NCS1, NPDC1, NPR3, NT5E, NXPH3, PALM2AKAP2, PBX3, PDE4B, PLXDC2, PRKCH, RAB37, RBPMS, ROBO3, RPS6KA2, SCARA3, SELL, SHROOM2, SLC2A5, SLC35G2, SLC40A1, SLPI, SPARC, SPON1, SPRY1, STK32B, SUCLG2, TNFRSF19, TOX, TPM2, TRAF5, TRH, TSPAN7, TWIST1, UBASH3B, UGGT2, WHRN, ZNF521

Column: 1471-2105-7-290-S1.xls-Blad1-Unnamed_7
Genes (34): ADAM8, ANXA1, COL6A1, DPYSL2, DST, DUSP6, EIF5A, F2R, GPHN, H1-2, H2AC16, H2AC17, H2AC18, H2AC25, H2AC6, H2BC11, H2BC12, H2BC21, H2BC5, H3C4, H4C8, KLF12, KMO, LTK, MLF1, MYO6, NF1, NRXN2, PRKCA, RUNX1, SH2D4A, TK2, TRERF1, UNK

Column: 1471-2105-7-290-S1.xls-Blad1-Unnamed_8
Genes (93): ADCY9, ADGRG1, ADGRL2, ALS2CL, AMOTL1, ANXA1, APP, ARID5B, ARL4C, BHLHE41, BIVM, C9, CA10, CALCRL, CALR, CAVIN2, CD8A, CDCA7, CLIP2, CLIP3, COG8, CPVL, CRIP2, CST7, DAB2, DDIT4, DDO, F11R, FAM171A1, FGFR1, GNG2, GPRASP1, HOXA10, HOXA4, IGF1R, IGLL1, ITGAX, ITM2A, KRT17, LAT2, LEF1, LHFPL2, LIN7A, LSP1, LY86, MAP1A, MAPK15, MARCKS, MEIS1, MGLL, MGST1, MICALL2, MMP2, MPO, MSI2, NDFIP1, PBX3, PDZD8, PF4, PHC2, PIEZO2, PLCB4, PLXNC1, POPDC3, PPBP, PRKCE, PTP4A3, RASSF4, RBPMS2, RHOB, RHOBTB3, RUNX3, S100P, SAPCD2, SCHIP1, SCN2A, SERPING1, SH2D1A, SH3BP5, SLC44A1, SORBS3, SPON1, SPRY1, SRSF8, STK32B, TNS3, TRAT1, TRH, UGT2B7, VSIR, ZAP70, ZNF358, ZNF503

Column: 1471-2105-7-290-S1.xls-Blad1-Unnamed_9
Genes (41): ABCA5, APP, ARHGAP32, ARHGAP5, BDNF, C12orf57, CADM1, CD14, CHST12, CLIP3, DIAPH1, EIF5A, FAM171A1, FCER1A, FOXO1, G0S2, GAS2L3, GOPC, GUCY1A1, HOXA4, IFIT1, IL1R1, JUN, LAMB3, LY6E, MSLN, NDFIP2, NT5E, PELI2, RTL8C, RUFY3, SERPINF1, SESTD1, SMARCA2, STK17B, SUCLG2, SUPT3H, TARP, TM4SF1, TTC8, ZNF358

Column: 1471-2105-7-290-S1.xls-Blad1-Unnamed_10
Genes (43): ADAMTSL4, AIF1L, ARHGAP5, BCAR1, CACNB3, CCL2, CD8A, CDH2, COL9A2, CPVL, DHRS3, DIAPH1, DLGAP5, DPPA4, DSC2, EPS8, F13A1, GABBR1, IL1R1, IL1R2, ITGB4, IVNS1ABP, KIFC3, LPAR6, MAP3K6, ME1, MID1, NEBL, ORM2, PITPNC1, PRAME, PTGR1, RNASE2, SELL, SLC2A1, SNRPN, SOS1, SPATS2L, SPINT1, SPRY1, ST3GAL6, TM4SF1, ZEB1

Column: 1471-2105-7-290-S1.xls-Blad1-Unnamed_11
Genes (27): AHSP, ALDH1A1, ARSF, ASS1, C1QA, CAVIN2, CD109, CPXM1, CUZD1, DEFB1, DENND4B, GATA2, GOPC, IGSF10, INPP5F, KAT6B, KLK6, LTF, NPR3, PIM1, PLXDC2, PREX1, SKA3, SLC40A1, TARP, TCF4, TNFRSF19

Column: 1471-2105-7-290-S1.xls-Blad1-Unnamed_12
Genes (99): ACSL1, ADAMTS1, ADCY9, ADD3, AEBP1, ANXA5, ATXN1, BCAR3, BMP4, CAV1, CCR1, CD14, CD200, CD74, CD93, CDC42EP4, CHST15, CHST2, CKB, CNN1, CPVL, CTSS, CYBB, CYTH4, DLK1, DPYD, FCER2, GABBR1, GPM6B, GSTM3, HBE1, HK3, HLF, HMOX1, IFI30, IGSF9, IL1B, ITGA9, IVNS1ABP, KCNN2, KCTD12, KLF10, KLF4, KRT5, LGALS2, LIG4, LILRB2, LILRB3, LPAR6, LRP1, LRRK2, LY86, LYZ, MAFB, MAP3K6, MAPK8IP1, MEX3C, MMP9, MNDA, MRC2, MYO7B, NCS1, NOL4L, PARD3, PDK4, PHTF1, PLEKHF2, PLXDC2, PMEPA1, PPBP, RAB34, RAB5IF, RASSF4, RDH13, RHBDF2, S100A10, S100A12, S100A8, S100A9, S1PR3, SERPINB2, SGK1, SLA, SLC38A1, SLC41A1, SLC44A1, SLC7A7, SPRED2, STAT4, SUPT20H, SUSD3, SYNGR1, THBS1, TNFRSF12A, TNFRSF1B, TTLL3, UGCG, VCAN, WDFY3

Column: 1471-2105-7-290-S1.xls-Blad1-Unnamed_13
Genes (32): AREG, AZU1, CAV1, CLIP3, CXCL3, DDO, DPPA4, EGR1, FBXL2, HOMER2, IL1R2, KRT17, LAD1, LDB2, LPAR6, LY86, MMP9, NCAM1, PDE7A, PLEKHA4, PRG2, PRKAA1, PRTN3, RNASE2, S100A12, S100A9, S100P, SERPINB2, SH2D1A, TFR2, TIAM1, TMX4

Column: 1471-2105-7-290-S1.xls-Blad1-Unnamed_14
Genes (73): ADCY9, ADM, ARHGAP5, ARSA, ASRGL1, BAIAP2, BASP1, BCL2L11, BIVM, CA2, CAVIN1, CAVIN2, CD300A, CDKN1C, CLIP3, CPVL, CSF2RA, CXCL16, DOCK6, DTX4, EFNB1, EPS8, F12, FAM241B, FCER1A, FCER1G, FCGR1A, FPR1, FRMD4B, HYOU1, IFI30, IL1R1, IL1R2, ITGA7, ITGA9, ITGAX, KCNC1, KCNN2, LGALS2, LSP1, MCAM, MECOM, MEIS1, MGAT3, MTX3, NEO1, NPDC1, PALM2AKAP2, PHACTR1, PIK3R5, PLAC8, PLCG1, PLXDC2, PRC1, PSD3, PSTPIP1, PTGS2, PTPRM, QPCT, RAB31, RAB5IF, RANBP9, SCG2, SH3BP5, SHTN1, SIPA1L2, SLC38A1, SLC9A2, SPRY2, TENM4, TPM2, TSPAN7, ZEB1

Column: 1471-2105-7-290-S1.xls-Blad1-Unnamed_15
Genes (75): ABLIM1, AEBP1, AKIRIN2, ARHGAP21, ARMCX1, ATP11B, ATP9A, BPI, CAV1, CAV2, CBS, CCR1, CD200, CD247, CD276, CD3D, CD3E, CD3G, CD8A, CD8B, CDH2, CDKN1C, COL1A2, CTSH, CUZD1, DEPP1, DLK1, F2R, FXYD3, GATA3, GNG2, GNLY, GPHN, GTF2H1, IFI30, IL7R, IRX3, IRX5, KIAA1217, KLF12, LCK, LDOC1, LGALS9, LTK, MAL, MAP1A, ME1, MLXIPL, MTX3, MYO6, NBL1, NDFIP2, NPTX2, PAK4, PDE4DIP, PF4, PLCG1, PPBP, PRG2, PSG1, PXDN, SERPINE2, SH3BP5, SIPA1L2, SORL1, SPINT2, TBC1D4, TC2N, TNFRSF19, TSPAN13, TWIST1, UACA, VANGL1, ZBTB10, ZNF205

Column: 1471-2105-7-290-S1.xls-Blad1-Unnamed_16
Genes (126): ANLN, APOC1, AQP1, ARL4C, ARSD, ASF1B, AURKB, BARD1, BIRC5, BRCA2, BRIP1, BUB1B, CA2, CCDC34, CCNA2, CCNB2, CD36, CD5, CD8A, CDC25C, CDC6, CDCA2, CDCA3, CDCA5, CDCA7, CDCA8, CDKN3, CDT1, CENPE, CENPF, CENPU, CEP55, CHEK1, CIT, CKS2, CORT, CTNNAL1, DHCR24, DLGAP5, DYNC2I2, E2F1, ELOVL2, EML1, EMX2, ESPL1, EXO1, FCER2, FEN1, GGH, GINS2, GTSE1, H2AX, H4C3, HELLS, HMBS, HMMR, IL10RA, IL7R, IQGAP3, ITK, KIF23, KIF4A, KIFC1, LY86, MAD2L1, MASTL, MCM3, MELK, MGAT3, MKI67, MTHFD1, MYBL2, MYO7B, NCAPG2, NCAPH, NEK2, NSD2, NUF2, NUSAP1, PBK, PCDH7, PCLAF, PCNA, PIF1, PIGQ, PLEKHB1, PLGLB1, PLK1, POLE2, PRC1, PRDX2, PRIM1, PTTG1, RAB31, RAD51, RAD51AP1, RECQL4, RNASEH2A, RRM1, RRM2, S100A12, SACK1D, SCN2A, SGO2, SKA1, SKA3, SMC2, SPAG5, SPOCK2, TCF19, TFR2, TGFBR3, TK1, TNFRSF19, TOP2A, TPX2, TROAP, TSPAN13, TTK, TUBG1, UBE2C, UBE2T, UHRF1, ZAP70, ZNF367, ZWINT

Column: 1471-2105-7-290-S1.xls-Blad1-Unnamed_17
Genes (127): ACTR1B, ADAM22, ADAM8, ADGRG1, ADGRG6, ADGRL2, AKAP12, ANXA1, APP, AQP1, ASGR2, BBS9, BCAR3, BDKRB2, C1orf21, CACNB3, CCL20, CCL3, CCN2, CD109, CD276, CD52, CD70, CD9, CHD7, CKB, CLDN12, COBLL1, CPVL, CPXM1, DCHS1, DMKN, DNAJB5, DPPA4, DSP, DST, EGFR, EGR1, ELOVL2, EVC, FAM107B, FCER2, FCN2, FGL1, FHL2, GABBR1, GABRB3, GABRE, GATA2, GBP1, GDA, GNG11, GPRC5B, IER3, IGF2BP1, IL13RA2, IL7R, INPPL1, ITM2A, JUN, KCNK6, KCTD12, KLF6, KYNU, LAPTM4B, LEF1, LGALS3BP, LMO7, LTBP2, LY86, MAGEA11, MAGEA2, MAGEF1, MATK, MEIS1, MEX3B, MNDA, NFIB, OAT, OSBPL10, PACSIN2, PBX1, PBX3, PCDHGC3, PER3, PKIB, PLCB4, PLCD1, POGLUT2, PRAP1, PRG2, PRSS12, PVALB, PXDN, RAB37, RANBP9, RCAN2, RND3, ROBO3, SAMHD1, SDC2, SERPING1, SH2D1A, SLC12A7, SLPI, SNAI1, SNCA, SPINK1, SPOCK1, SRPX, TACSTD2, THBS1, TMPRSS4, TNFAIP3, TNKS, TSC22D1, TSPAN8, TSPOAP1, TTLL3, UXS1, VMP1, VPS9D1, WEE1, YAP1, ZAP70, ZNF219, ZNF468

Column: 1471-2105-7-290-S1.xls-Blad1-Unnamed_18
Genes (31): ABCF2, ABCG1, AIF1L, ARHGAP5, BEX1, BEX2, BEX3, BPI, CCL2, COLEC12, CPT1B, CPVL, DPPA4, DSG2, EPC2, EPCAM, F13A1, FCER2, FRMD4A, GDA, GJB1, IGSF9, IL10RA, LGALS1, NAV1, PLCB4, PPARGC1A, RDH13, SPRED2, STK32B, SULF1

Column: 1471-2105-7-290-S1.xls-Blad1-Unnamed_19
Genes (43): ABCA1, AEBP1, ARHGAP32, ARHGAP5, BMPR1A, C1orf21, CD34, CDK2AP2, COG8, CSF1, DEXI, DKK1, DPPA4, EGR1, ELOVL2, FBLN2, GDA, GULP1, HOXB2, LTK, MAPK8IP1, MECOM, MICAL2, MTURN, MTX3, NPR3, PCDH9, PTPRH, REC8, ROBO3, S100A8, S100A9, SCN2A, SERPINF1, SLC12A7, TACSTD2, THBD, TM4SF1, TPSB2, UACA, UGT2B7, WDFY3, ZNF521

Column: 1471-2105-7-290-S1.xls-Blad1-Unnamed_20
Genes (95): AIF1L, ALOX5, ARHGAP22, BMPR1A, C1QA, CAP2, CAPN3, CCDC50, CCND2, CHST15, CLIP3, CLIP4, COL4A5, CORO2A, CXCL3, DCHS1, DNAJB5, EPHB4, ESPN, GSTA4, HLA-DOA, HLF, HOMER2, HOXA10, HOXA4, HOXB2, HOXB5, HOXB7, IGF2BP2, IL1R2, IRX3, ITK, KAT5, KLF12, LAMB2, LIFR, LMO4, LPAR6, LTF, LY86, MAML2, MARCHF9, MECOM, MEIS1, MICAL1, MLF1, MRAS, NEBL, NFIX, NIPSNAP2, NPR3, NPTX2, PALM2AKAP2, PARD3, PBX3, PF4, PFKFB2, PLAU, PLCG1, PLGLB1, PLXDC2, PMEPA1, PMP22, PPBP, PPFIBP1, RAB3IP, RAB5IF, RBM38, REEP5, SARDH, SCHIP1, SCML1, SDC3, SEMA3F, SEPTIN5, SERPINB2, SERPINF1, SERPING1, SFXN1, SLC35G2, SLPI, SMAD7, SMARCD3, SPINT2, SUPT3H, TBL1XR1, TCEAL9, TMEM47, TPD52, TPM1, TRAF5, TRH, TRIB2, UACA, VMP1

Column: 1471-2105-7-290-S1.xls-Blad1-Unnamed_21
Genes (34): ACVR2B, ADM, BPI, CLEC2B, CNTNAP1, CRKL, DPYSL2, EMP1, GPC4, HOXA4, IL1R1, IL1RAP, IL2RG, LGALS2, LGALS3BP, LHFPL2, MAFB, MAPK8IP1, MECOM, MID1, NRXN2, PCDH9, PTPRK, RAB5IF, RYBP, S100A12, SCHIP1, SH3BGRL2, SLC38A1, SNCAIP, ST3GAL5, TENM4, TSPOAP1, ULBP2

Column: 1471-2105-7-290-S1.xls-Blad1-Unnamed_22
Genes (96): ADAM8, ADCY9, AIF1L, ANPEP, ARHGAP32, BCL11A, C21orf91, C4A, CAMK1, CAVIN2, CD276, CD36, CD70, COG8, CPVL, CXCR4, DEFA4, DENND4B, DNAJC1, DOCK6, DSC2, DSG2, ECM1, EMB, ENPP2, FASN, FCGR2A, FPR1, GABARAPL1, GABRB3, GALNT3, GCNT1, GFRA3, GPC4, HBEGF, HEY1, HOXB2, IER3, JAG1, KRT17, LTK, MAML2, MDFI, MEAK7, MFAP4, MICALL2, MTA3, NBL1, NCOA5, NFKB1, NKX3-2, NLRP1, NUCLEOLIN, NUDT14, PARP8, PDE4B, PDE4DIP, PDLIM3, PDLIM5, PER3, PFKFB3, PLAUR, POGLUT2, PPM1H, PTGER2, PYGM, RAB20, RAB34, RBM38, RBPMS2, RFTN1, ROBO3, RXRA, S100P, SCHIP1, SEC23IP, SEMA3F, SEMA4A, SERPING1, SHB, SLC26A6, SLC2A3, SMOX, SNAI1, SPINK1, TCF4, TIAM1, TIMP2, TM4SF1, TMCC2, TNIK, TOB1, TPM1, TPM2, TREM1, TSC22D1

Column: 1471-2105-7-290-S1.xls-Blad1-Unnamed_23
Genes (74): AREG, ARMCX1, ATF3, BPI, CA10, CAMK1, CCR1, CD14, CD36, CD93, CEBPA, CFP, CHST15, CPXM1, CSF1R, CTSW, CYP27A1, DCAF8, DEFA4, DLX2, DOCK6, EML1, FBLN2, FCER1A, FCER1G, FCN1, FCN2, FGF18, FPR1, G0S2, GATA2, GDA, HK3, HLF, HMOX1, HP, ID2, IFI30, IMMP2L, ITGAM, LILRA2, LILRB2, LILRB3, LILRB4, LRRK2, MAFB, MAGEA6, MAPK8IP1, MT1F, MT1H, MT2A, MYO10, NRGN, NRP1, NUMB, PER3, PLEKHO2, PRRG1, PSTPIP1, QPCT, RASGRP4, RIN2, S100A12, S100A8, S100A9, SCN2B, SFRP1, SLA, SLC7A7, SMARCD3, STAT4, STX11, VNN2, ZNF521

Column: 1471-2105-7-290-S1.xls-Blad1-Unnamed_24
Genes (145): ACCS, ACSM3, AFF1, AIF1L, AMOTL1, APBA2, ARHGAP42, ARSA, ARVCF, B4GALT1, BCL2L11, C21orf91, C7orf25, CALHM2, CCL3, CD151, CD276, CD52, CD9, CDC42EP4, CDKN1A, CDKN1C, CEP83, CRIP2, CSF1, CSF2RB, CTDSPL, CYSTM1, DHCR24, DHRS3, DLGAP5, DNAJC1, DOCK6, DPYSL3, EGR1, EPB41L2, EPCAM, EPS8L2, FAM171A1, FCER1A, FCGR1A, FGFR1, FLOT1, FZD6, GADD45B, GALNT5, GIT1, GJA1, GOPC, GPC4, GPRC5B, HCAR2, HLA-DOA, HLA-DQA1, HOXA10, HOXB2, HSD3B7, IER3, IER5, IL18RAP, IRX5, ITM2C, JARID2, JUN, JUNB, KDELR3, KIFC3, KLF12, LAMB2, LAT2, LMO4, LPAR6, LSP1, MAGEA6, MAGI1, MAP3K20, MAP3K8, MARCKS, MCTP1, MGST1, MMP2, MNDA, MPZL2, MS4A7, MSI2, MT1E, MT1G, MT1H, MYO7B, NAV1, NCAM1, NKD2, NKX3-1, NLRP1, NLRP2, NPR3, NRGN, NRP1, NUP210, OAS2, ODC1, PDXK, PDZRN3, PEG10, PKIB, PLOD3, PLS3, PLXNC1, POLR3H, POPDC3, PTGR1, PTPN14, PVALB, RAB34, RHOC, SCN2A, SELENBP1, SELL, SFTPB, SH2D1A, SH3PXD2B, SHTN1, SLA, SLC2A3, SLC40A1, SLC9D1, SLCO2A1, SNAI1, SORBS3, SOX4, SPRED2, ST3GAL6, SULF1, TACSTD2, TMPRSS2, TNF, TNFAIP8, TNFRSF10D, TNFRSF19, TOM1L1, TOX2, TRIM31, ULBP2, WWTR1, YBX3

Column: 1471-2105-7-290-S1.xls-Blad1-Unnamed_25
Genes (57): ADGRB2, ADRB2, AFDN, ANTXR1, APOBEC3B, BACE2, BAG3, BCAR3, CA2, CCN4, CD109, CD200, CD276, CLIP4, CLMN, COL9A2, CPLX2, CRHBP, CYTH4, DEPP1, DHRS3, DPPA4, DSC2, DZIP1, EPHB2, FOXO1, GNG11, GSTM2, GSTM4, HBG1, HK3, HNF4A, IL1R2, KLF11, LAT, MARCKS, NPTX2, NRGN, OSBPL6, PHLDB1, PLGLB1, PLOD2, PMP22, PRG2, PTPRM, RBPMS, S1PR4, SAP30, SMOX, SNX9, SYT12, TACSTD2, TOX, TP53INP1, TSKU, TSPAN13, TUBB6

Column: 1471-2105-7-290-S1.xls-Blad1-Unnamed_26
Genes (42): ADGRL2, ADH1B, AGT, ALCAM, ALOX5AP, ANXA5, APCS, APOC2, ARL4C, B4GALT1, C2, CCL5, CD14, CD70, COG8, CTSW, CYFIP2, DACH1, DOCK6, DPYD, HLA-DOA, IRS1, ITGA9, KYNU, LSP1, MAP1A, MAPK1IP1L, MARCKS, MEF2C, MEIS1, MRC2, NCAM2, PDE3B, QPCT, RAB37, RNASE2, SCG2, SELL, SERPING1, SOS1, SPMIP5, ZNF521

Column: 1471-2105-7-290-S1.xls-Blad1-Unnamed_27
Genes (165): ADAM9, AFF1, AGAP3, AGFG1, AHSP, AMPD2, AMY2B, ANKRD28, AP1G1, ARF4, ARFGEF1, ARFGEF2, ARIH1, ARSF, ASXL1, ATP13A3, ATP2C1, BACE2, BCAS3, BRAF, C20orf96, CA1, CA2, CASP8AP2, CBLL1, CCNL1, CCNT2, CCR1, CD300A, CD3G, CDC14A, CENPQ, CFHR1, CHD1, CHRFAM7A, CLASP2, CLGN, CLINT1, COL12A1, COTL1, COX11, CSF3R, CSRNP2, CTSL, CX3CR1, CYLD, DCAF12, DDHD1, DDIT4, DENND4A, DIAPH1, DLG3, DNAJB5, DNAJC1, DNM1, DNMBP, DOCK5, DPYSL4, DUSP5, DYRK1A, EGR1, EIF2AK3, EIF5, ELF1, ELF3, ELMO1, EPC1, EPHA5, ETV3, F13A1, FLT3, FNBP1, FOSB, FOXP1, FUS, GAB2, GABBR1, GBP2, GNAQ, GNPDA1, HIF1A, HIVEP1, HSPD1, IL1RAP, INTS5, IRS1, ITIH2, JARID2, JUND, KAT6B, KDM2A, LACTB2, LASP1, LDLR, LIMK1, LUC7L3, LY86, MAGEA6, MAGI1, MAN2A1, MAP3K5, MAP3K8, MAPRE2, MARCHF6, MARCHF7, MAT2B, MCM5, MEMO1, METAP1D, MEX3B, MIER1, MIMS2, MKLN1, MRPL35, MSN, MSRA, MTF2, NCOA5, NDRG1, NDUFV2, NFAT5, NFE2L2, NFKB1, NFKB2, NFKBIA, NOP16, NOVA1, NPEPPS, NT5C2, NUMB, OAS2, OSBP, PDE3B, PDS5B, PELI1, PF4, PGBD2, PHACTR1, PICALM, PITPNA, PITPNC1, PLAU, PPP1CB, PPP2R5C, PPP3CA, PTPN14, PYM1, RAB8A, RAG1, RDH13, RHOBTB3, S1PR3, S1PR4, SEC23IP, SETX, SPON1, SUV39H2, TMEM59, TMX4, TRUB1, TULP3, UBE2F, UBE2T, ZC3H13, ZNF106

Column: 1471-2105-7-290-S1.xls-Blad1-Unnamed_28
Genes (40): AFAP1, AGT, ANGPTL4, APOA1, ARMCX1, CCDC50, CD200, CEP68, COL4A2, COL6A1, CYTH4, DCAF8, DHRS2, DPPA4, ELF3, EPHA2, FKBP10, FOS, ITGB4, KLF9, KRT6B, KRT7, KYNU, LAD1, MAGEA4, MKRN1, MT2A, PHC2, PLCD1, RASGRP4, REC8, RGS16, SCHIP1, SERPINH1, SOX13, TACSTD2, TENT5A, TMC4, TPSB2, TTC17

Column: 1471-2105-7-290-S1.xls-Blad1-Unnamed_29
Genes (170): ABCG1, ABHD2, ADM, ALPL, ANKRD28, AREG, ARHGAP21, ARHGAP32, ARMC8, ATP13A3, BDNF, CALHM2, CASP8, CCDC50, CCL2, CCR7, CD109, CD14, CD52, CD79B, CDK2AP2, CDKN1A, CFHR1, CLC, CNN3, CPT1B, CPVL, CSF1, CSF2RB, CST6, CSTA, CTDSPL, CXCL1, CXCL3, CYFIP2, CYLD, CYP1B1, DDIT4, DOK2, DPYSL2, DTX4, EGR2, EIF4E3, ELOVL7, EML4, EPB41L1, EPCAM, EPS8, ESPN, ETV3, EVC, FAP, FNBP1L, FOXC1, FRMD4A, FTH1, FUCA1, G0S2, GABRE, GAS2L3, GOLM1, HBEGF, HDHD5, HIVEP1, HLA-DOA, HLF, HOXA4, IER3, IL1B, INPP5D, INSIG1, IQGAP1, ITGA7, ITPKA, KAT6A, LAPTM4B, LIG4, LIPA, LPAR6, LPL, LRP6, LSP1, MAFB, MAP1A, MARCKS, MDFIC, ME1, MLF1, MNDA, MRAS, MRC2, MTA3, MYC, MYLK, MYRF, NELL1, NF1, NKD2, NKX3-1, NOTCH1, NPTX2, NR4A1, NR4A2, NRXN2, ORM2, PARP8, PELI1, PHLDA2, PIEZO2, PLAAT3, PLCB4, PLEK2, PLEKHA1, PPP3CA, PRKCH, PTPN14, PYROXD2, RAB11FIP1, RBM14, RBM38, RDH10, RGL1, RGS16, RRP12, RTL8C, SAMSN1, SCD, SCML1, SEMA3F, SERPINA12, SERPINB2, SERPINH1, SFTPB, SGK1, SKIL, SLC38A1, SLC39A8, SLCO4A1, SOCS3, SORBS3, SOX4, SPECC1, SPRR3, SPRY1, SPRY2, ST3GAL4, ST3GAL6, STARD4, STK36, SYT12, TARP, TBC1D16, TC2N, TGFB1, THBD, THBS1, TMPRSS4, TNFAIP6, TOX, TPST1, TRA2A, TRPC1, TST, TWIST1, UBE2E3, UBR1, UGT2B7, ULBP2, VDR, ZNF331

Column: 1471-2105-7-290-S1.xls-Blad1-Unnamed_30
Genes (65): ABCA7, ADGRB2, ADGRG1, AQP1, ARHGAP21, ARHGAP32, BCAS1, C1QTNF6, CCL28, CD36, CD52, CFP, CLIP4, CLMP, CLTCL1, CUZD1, CYP1B1, DEFA4, DHCR24, DPYSL2, EPN2, EPS8L3, FN1, FRMD4A, GBP2, GUCY1A1, HCAR2, HCST, HLA-DQA1, HTRA3, KDELR3, KIAA1217, KIFC3, KLF12, LAT2, LGALS3BP, LIN7A, LTK, MAF, MICAL2, MLLT11, MRAS, NAT14, NFIX, NHERF2, NNMT, NRP1, NUCB2, PELI2, PLAAT4, POLR3G, POPDC3, PPIL1, PTPRD, PVALB, SDC2, SH2D1A, SLCO2A1, SPRY1, TRIM31, TRIP6, VAMP5, VNN2, ZAP70, ZEB1

Column: 1471-2105-7-290-S1.xls-Blad1-Unnamed_31
Genes (36): AHNAK, ALDH1A1, AMOTL2, ANXA2, ANXA5, AQP1, BHLHE41, CARD11, CAV1, CD4, CD9, CKLF, CRIP1, CRIP2, EMP1, EPS8, GABBR1, GABRB3, GOPC, H1-0, ITGA9, LGALS1, LGALS3, MFAP2, MGST1, MRAS, NECTIN1, NRXN2, PLCB4, PRXL2C, RPS6KL1, RTL8C, S100A10, STARD4, TOX, VIM

Column: 1471-2105-7-290-S1.xls-Blad1-Unnamed_32
Genes (121): ACP6, ADGRB2, AFAP1, AGA, ALOX5, ANPEP, AREG, AZGP1, BCAT1, C1QA, C1QC, CAV1, CAVIN2, CD200, CD300A, CD34, CD36, CD48, CD74, CD82, CD9, CDCA7, CDH3, CHST2, CLIP3, CLIP4, COX11, CPSF1, CSF1R, CSTF3, CTSL, DAAM2, DENND4B, DYRK3, ELOVL7, EPHB3, EPS8L2, ERF, FAM107B, FAM171A1, FBXO22, FCGR3B, FERMT2, FGL2, FKBP5, FMN1, FOXN3, GABRB3, GATA4, GBP1, GGH, GJB1, GNLY, HILPDA, HMOX1, HMX1, HOMER2, HSPA4L, IGF2BP1, IGSF9, INPP4B, INPPL1, IRAK1BP1, KIAA1958, LHFPL2, LPL, LPXN, MAGEA9, MAL2, MFAP2, MGLL, MT2A, MYO7B, NBL1, NLRP2, NR6A1, OAS2, ORAI2, PAPSS2, PARD3, PDK4, PEX6, PF4, PLAAT4, PLPP5, PPBP, PPL, PXMP4, RAB7B, RHBDF2, RND3, ROBO3, RRAS2, SCARA3, SCHIP1, SERPINB2, SERPING1, SLC25A22, SLC45A2, SLCO4A1, SMARCA1, SNTA1, SOS1, SOX4, ST3GAL4, STAT4, SUV39H2, SYNM, TCEAL9, TCF4, TCN2, TEAD1, TGFB2, TGFBI, TRPA1, TWIST1, UBE2L6, WARS1, WDR89, ZAP70, ZNF503
